Source: Rummagene, which extracts columns of genes from supplementary tables. Genes are given as human symbols even where the study used another organism, and not in the table's order.

Genes (2481): A2M, A2ML1, AAK1, AARS1, ABAT, ABCB6, ABCE1, ABCF1, ABHD10, ABHD11, ABHD12, ABHD14B, ABHD16A, ABI1, ABI2, ABR, ACAA1, ACAA2, ACAD8, ACAD9, ACADM, ACADS, ACADSB, ACADVL, ACAN, ACAT1, ACAT2, ACBD3, ACBD7, ACHE, ACLY, ACO1, ACO2, ACOT13, ACOT7, ACOT9, ACOX1, ACP1, ACP2, ACP7, ACSBG1, ACSF3, ACSL3, ACSL4, ACSL6, ACTB, ACTBL2, ACTN1, ACTN2, ACTN4, ACTR1A, ACTR1B, ACTR2, ACTR3, ACTR3B, ACYP1, ACYP2, ADA2, ADAM22, ADAM23, ADAR, ADD1, ADD2, ADD3, ADGB, ADH5, ADIRF, ADISSP, ADK, ADSS2, AFDN, AFG3L2, AGA, AGAP3, AGFG1, AGK, AGL, AGPAT1, AGPAT5, AGPS, AGRN, AGT, AHCY, AHCYL1, AHCYL2, AHNAK, AHNAK2, AHSA1, AIFM1, AIMP1, AIMP2, AK1, AK2, AK3, AK4, AK5, AKAP12, AKR1A1, AKR1B1, AKR7A2, ALAD, ALCAM, ALDH16A1, ALDH1A1, ALDH1L1, ALDH2, ALDH3A1, ALDH3A2, ALDH4A1, ALDH5A1, ALDH6A1, ALDH7A1, ALDH9A1, ALDOA, ALDOC, ALKBH7, ALOX12B, ALOXE3, ALYREF, AMER2, AMER3, AMPD2, AMPH, ANK1, ANK2, ANK3, ANKLE2, ANKMY2, ANKRD63, ANLN, ANP32E, ANXA1, ANXA11, ANXA3, ANXA4, ANXA5, ANXA6, ANXA7, AP1B1, AP1G1, AP1M1, AP1M2, AP1S1, AP2A1, AP2A2, AP2B1, AP2M1, AP2S1, AP3B2, AP3D1, AP3M2, AP3S1, APBA1, APEH, APLP1, APMAP, APOA1, APOD, APOE, APOH, APOL2, APOO, APOOL, APP, APPL1, APRT, AQP1, AQP4, ARCN1, ARF4, ARF5, ARF6, ARFGAP2, ARFGEF1, ARFGEF2, ARFGEF3, ARG1, ARHGAP1, ARHGDIA, ARL1, ARL3, ARL6IP5, ARL8A, ARL8B, ARMC1, ARMC10, ARMCX2, ARPC1A, ARPC2, ARPC3, ARPC5, ARPC5L, ARPP19, ARPP21, ARR3, ARRB1, ARSA, ARSB, ASAH1, ASMTL, ASNS, ASPH, ASPRV1, ASRGL1, ATAD1, ATAT1, ATCAY, ATG3, ATG4B, ATIC, ATL1, ATL3, ATP13A2, ATP1A1, ATP1A2, ATP1A3, ATP1B1, ATP1B2, ATP2A2, ATP2B1, ATP2B2, ATP2B3, ATP2B4, ATP2C1, ATP5F1A, ATP5F1B, ATP5F1C, ATP5F1D, ATP5IF1, ATP5ME, ATP5MG, ATP5MK, ATP5PB, ATP5PD, ATP5PF, ATP5PO, ATP6AP1, ATP6AP2, ATP6V0A1, ATP6V0C, ATP6V0D1, ATP6V0D2, ATP6V1A, ATP6V1B2, ATP6V1C1, ATP6V1D, ATP6V1E1, ATP6V1F, ATP6V1G1, ATP6V1G2, ATP6V1H, ATP8A1, ATP8A2, ATP9A, ATPAF1, ATPAF2, ATXN10, ATXN2, ATXN2L, AUH, AZGP1, B2M, B3GAT3, B4GAT1, BAG3, BAIAP2, BANF1, BASP1, BAX, BBOX1, BCAN, BCAP31, BCAS1, BCAT1, BCKDHA, BCKDHB, BCKDK, BCL2L13, BCS1L, BDH1, BDH2, BET1, BIN1, BKGD, BLMH, BLVRA, BLVRB, BPNT1, BPNT2, BRK1, BSCL2, BSG, BSN, BTF3, BTF3L4, C19orf25, C1QBP, C1QC, C2CD2L, C3, C8orf82, CA1, CA2, CAB39, CAB39L, CACNA2D1, CACNA2D2, CACYBP, CADM1, CADM2, CADM3, CADM4, CADPS, CALB1, CALB2, CALML3, CALML5, CALR, CALU, CAMK1, CAMK1D, CAMK2A, CAMK2B, CAMK2D, CAMK2G, CAMK4, CAMLG, CAND1, CANX, CAP1, CAP2, CAPG, CAPN1, CAPN2, CAPN6, CAPNS1, CAPNS2, CAPRIN1, CAPRIN2, CAPZA1, CAPZA2, CAPZB, CARHSP1, CARNS1, CARS1, CASK, CASKIN1, CASP14, CAST, CAT, CBLN1, CBR1, CBR3, CBR4, CCAR2, CCDC124, CCDC127, CCDC181, CCDC22, CCDC6, CCDC88B, CCDC88C, CCDC92, CCDC93, CCNY, CCT2, CCT3, CCT4, CCT5, CCT6A, CCT6B, CCT7, CCT8, CD200, CD44, CD47, CD59, CD63, CD81, CD82, CD9, CDC37, CDC42, CDC42BPB, CDC42BPG, CDC42EP4, CDC50A, CDH2, CDIPT, CDK5, CDS2, CDSN, CELF2, CELF4, CEND1, CEPT1, CETN2, CFH, CFL1, CFL2, CHCHD3, CHCHD6, CHDH, CHGB, CHI3L1, CHID1, CHL1, CHMP2A, CHMP4B, CHMP5, CHMP6, CHP1, CIAPIN1, CIRBP, CISD1, CISD2, CKAP4, CKAP5, CKB, CKMT2, CLASP2, CLCN6, CLCN7, CLDN11, CLIC1, CLIC3, CLIC4, CLINT1, CLIP1, CLIP2, CLPB, CLPTM1, CLPTM1L, CLTA, CLTB, CLTC, CLTCL1, CLU, CLUH, CLYBL, CMAS, CMC1, CMPK1, CMTM5, CNBP, CNDP2, CNFN, CNIH4, CNN3, CNOT12, CNP, CNPY2, CNRIP1, CNTN1, CNTN2, CNTNAP1, CNTNAP2, COA3, COA6, COASY, COCH, COL18A1, COL4A2, COMT, COPA, COPB1, COPB2, COPE, COPG1, COPG2, COPS2, COPS4, COPS5, COPS7A, COPS8, COPZ1, COQ7, COQ8A, CORO1A, CORO1B, CORO1C, CORO2A, CORO2B, COTL1, COX4I1, COX5A, COX5B, COX6B1, COX6C, COX7A2, COX7A2L, COX8A, COXFA4, CPA4, CPE, CPLX1, CPLX2, CPM, CPNE1, CPNE3, CPNE5, CPNE6, CPPED1, CPQ, CPT1A, CPT2, CRABP1, CRABP2, CRAT, CRCT1, CREBRF, CREG1, CRELD1, CRIP2, CRK, CRKL, CRMP1, CRYAB, CRYL1, CRYM, CRYZ, CS, CSDE1, CSE1L, CSN2, CSNK1A1, CSRP1, CST3, CST6, CSTA, CSTB, CTBP1, CTIF, CTNNA1, CTNNA2, CTNNB1, CTNNBIP1, CTNND2, CTSA, CTSB, CTSD, CTSF, CTSL, CTSV, CTSZ, CTTN, CUL2, CUL3, CUL5, CUTA, CUX2, CYB5A, CYB5B, CYB5R1, CYB5R2, CYB5R3, CYC1, CYCS, CYFIP1, CYFIP2, CYP2S1, CYRIA, CYRIB, CZIB, D2HGDH, DAD1, DAP3, DARS1, DARS2, DAZAP1, DBI, DBN1, DBNL, DBT, DCD, DCLK1, DCLK2, DCTN2, DCTN3, DCTN4, DCXR, DDAH1, DDAH2, DDB1, DDC, DDOST, DDRGK1, DDX1, DDX17, DDX3X, DDX3Y, DDX5, DDX6, DECR1, DFFA, DGKD, DGLUCY, DHRS1, DHRS7, DHRS7B, DHX15, DHX30, DHX36, DHX9, DIABLO, DIP2B, DIRAS1, DIRAS2, DKK3, DLAT, DLD, DLG2, DLG3, DLG4, DLST, DMTN, DMXL2, DNAH1, DNAJA1, DNAJA2, DNAJA3, DNAJA4, DNAJB1, DNAJB11, DNAJB2, DNAJB4, DNAJC10, DNAJC5, DNAJC6, DNAJC7, DNASE2, DNM1, DNM1L, DNM2, DNM3, DNPH1, DPM1, DPM3, DPP10, DPP3, DPP6, DPP7, DPYSL2, DPYSL3, DPYSL4, DPYSL5, DRG1, DSC1, DSC2, DSC3, DSG1, DSG3, DSG4, DSP, DST, DSTN, DTD1, DTNA, DUSP14, DUSP3, DYNC1H1, DYNC1I1, DYNC1I2, DYNC1LI1, DYNC1LI2, DYNLL1, DYNLL2, DYSF, ECH1, ECHDC1, ECHS1, ECI2, ECM1, ECSIT, EDF1, EEA1, EEF1A2, EEF1B2, EEF1D, EEF1G, EEF2, EFHD2, EFTUD2, EHD1, EHD3, EIF2A, EIF2AK2, EIF2B3, EIF2S1, EIF2S2, EIF3A, EIF3B, EIF3D, EIF3E, EIF3F, EIF3G, EIF3H, EIF3I, EIF3J, EIF3K, EIF3L, EIF3M, EIF4A1, EIF4A2, EIF4A3, EIF4B, EIF4E, EIF4G1, EIF4G2, EIF4H, EIF5, EIF6, ELAPOR1, ELAPOR2, ELAVL1, ELAVL2, ELAVL4, ELOC, EMC1, EMC2, EMC3, EMC7, EMD, EML2, ENDOD1, ENDOU, ENO1, ENO2, ENOPH1, ENPP6, EPB41L1, EPB41L2, EPB41L3, EPDR1, EPHB3, EPHX1, EPM2AIP1, EPN1, EPPK1, EPRS1, EPS15L1, EPS8L1, ERGIC1, ERLEC1, ERMN, ERMP1, ERO1A, ERP29, ERP44, ESD, ESYT1, ESYT2, ETF1, ETFA, ETFB, ETFDH, ETHE1, EVPL, EWSR1, EXOC4, EXOC7, EXOG, EXTL2, EZR, FABP3, FABP4, FABP5, FABP7, FAF2, FAHD1, FAIM2, FAM120A, FAM162A, FAM174A, FAM241B, FAM3C, FARP1, FARSA, FARSB, FASN, FAU, FBXL16, FBXO2, FDPS, FDX1, FDXR, FECH, FERMT2, FERMT3, FES, FGA, FGB, FGD6, FGG, FH, FHL1, FHOD1, FIS1, FKBP15, FKBP1B, FKBP2, FKBP3, FKBP4, FKBP8, FLCN, FLNA, FLNB, FLOT1, FLOT2, FMR1, FN1, FN3K, FN3KRP, FSCN1, FSD1, FSD1L, FTH1, FTL, FUBP1, FUS, FUT9, FXR1, FXR2, FXYD1, FXYD6, FXYD7, G3BP1, G3BP2, G6PC3, G6PD, GAA, GABARAPL2, GABRA1, GAD1, GAD2, GALNS, GALNT2, GAMT, GANAB, GAP43, GAPDH, GATD3, GATM, GBA1, GBA2, GBE1, GBF1, GCAT, GCDH, GCLC, GCSH, GDA, GDAP1, GDI1, GDI2, GDPD1, GDPD3, GET1, GET3, GET4, GFAP, GFER, GFM1, GFPT1, GGCT, GGH, GHITM, GIT1, GJA1, GLA, GLB1, GLG1, GLIPR2, GLO1, GLOD4, GLRX, GLRX3, GLRX5, GLS, GLUL, GM2A, GMFB, GMPPB, GMPR, GNA13, GNAI1, GNAI2, GNAI3, GNAL, GNAO1, GNAS, GNAZ, GNB1, GNB2, GNB5, GNG12, GNG2, GNG3, GNG7, GNL1, GNPDA1, GNPDA2, GNPTG, GNS, GOLGA2, GOLGA4, GOLGB1, GOLM2, GOPC, GORASP2, GOT1, GOT2, GPAA1, GPC1, GPD1, GPD1L, GPD2, GPHN, GPI, GPM6A, GPM6B, GPNMB, GPR158, GPRC5B, GPS1, GPX1, GPX4, GRB2, GRHPR, GRIA2, GRIN1, GRIPAP1, GRM3, GRSF1, GSDMA, GSK3A, GSK3B, GSN, GSR, GSS, GSTK1, GSTM1, GSTM2, GSTM3, GSTM4, GSTO1, GSTP1, GSTT1, GUCY1B1, GUK1, GYG1, H1-0, H1-5, H2AC18, H3-7, H4C1, HABP4, HACD3, HACL2, HADH, HADHA, HADHB, HAGH, HAL, HAPLN2, HAPLN4, HARS1, HARS2, HBA1, HBA2, HBB, HBD, HBG1, HBG2, HDHD2, HDHD3, HDLBP, HEBP1, HEBP2, HECTD4, HEPACAM, HEXA, HEXB, HGS, HIBADH, HIBCH, HINT1, HINT2, HINT3, HIP1R, HK1, HLA-A, HLA-B, HM13, HMGCS1, HMOX1, HMOX2, HNMT, HNRNPA0, HNRNPA2B1, HNRNPA3, HNRNPAB, HNRNPC, HNRNPD, HNRNPDL, HNRNPF, HNRNPH1, HNRNPH2, HNRNPH3, HNRNPK, HNRNPL, HNRNPM, HNRNPR, HNRNPU, HOOK3, HP, HP1BP3, HPCA, HPCAL1, HPCAL4, HPRT1, HPX, HRAS, HSBP1, HSD17B10, HSD17B12, HSD17B4, HSD17B8, HSDL1, HSDL2, HSP90AA1, HSP90AB1, HSP90B1, HSPA12A, HSPA12B, HSPA13, HSPA2, HSPA4, HSPA4L, HSPA5, HSPA8, HSPA9, HSPB1, HSPB6, HSPD1, HSPE1, HSPG2, HSPH1, HUWE1, HYOU1, IARS1, IARS2, IDE, IDH1, IDH2, IDH3A, IDH3B, IDH3G, IDS, IER3IP1, IFI16, IGBP1, IGFBP5, IGSF1, IGSF8, IL18, IL1RN, IL36G, IL36RN, ILF2, ILF3, IMMT, IMPA1, IMPA2, IMPDH2, INA, INF2, INPP1, INPP4A, INPP5A, IPO5, IPO7, IQGAP1, IQSEC1, ISCA1, ISCU, ISOC1, ISOC2, ITFG1, ITGB1, ITIH2, ITSN1, IVD, IVL, JAM2, JUP, KANK4, KARS1, KATNAL2, KBTBD11, KCNA2, KCNAB2, KCNQ1, KCTD12, KDELR1, KGD4, KHDRBS1, KHSRP, KIAA0513, KIAA1328, KIF13B, KIF1A, KIF21A, KIF2A, KIF3A, KIF5A, KIF5B, KIF5C, KLC1, KLC2, KLK10, KLK13, KLK14, KLK5, KLK7, KLK9, KPLCE, KPNA4, KPNB1, KPRP, KRT6B, KRTAP11-1, KRTAP13-1, KRTAP13-2, KRTAP13-4, KRTAP3-3, KRTAP6-1, KRTAP7-1, KTN1, KYAT3, L1CAM, LAMB2, LAMC1, LAMP1, LAMP2, LAMP5, LAMTOR1, LAMTOR2, LAMTOR3, LAMTOR4, LAMTOR5, LANCL1, LANCL2, LAP3, LARP1, LARP4, LARS1, LASP1, LCE3D, LCP1, LDHA, LDHB, LDHD, LETM1, LGALS1, LGALS3, LGALS3BP, LGALS7, LGALSL, LGI1, LHPP, LLGL1, LMAN1, LMAN2, LMBRD1, LMNA, LMNB1, LMNB2, LMO7, LNPEP, LONP1, LPCAT4, LPGAT1, LRP1, LRPAP1, LRPPRC, LRRC15, LRRC47, LRRC59, LSAMP, LSM2, LSM8, LSS, LTA4H, LTF, LUC7L2, LY6D, LY6H, LYNX1, LYPD3, LYPD5, LYPLA1, LYRM4, LYZ, M6PR, MACF1, MACROD1, MACROH2A1, MADD, MAG, MAL2, MAN2A2, MAOA, MAOB, MAP1A, MAP1B, MAP1LC3A, MAP2, MAP2K1, MAP2K2, MAP2K4, MAP4, MAP6, MAP6D1, MAP7D1, MAPK1, MAPK15, MAPK3, MAPK8IP3, MAPRE1, MAPRE2, MAPRE3, MAPT, MARCKS, MARCKSL1, MAT2A, MAT2B, MATR3, MBLAC2, MBOAT7, MBP, MCAM, MCAT, MCCC1, MCCC2, MCTS1, MCU, MDH1, MDH2, ME1, ME2, ME3, MEAK7, MECP2, MEST, MFF, MFN2, MGP, MGST1, MGST2, MGST3, MIA3, MIF, MIOS, MKKS, MLC1, MLEC, MLF2, MLLT11, MLYCD, MMAB, MMGT1, MMUT, MOAP1, MOBP, MOG, MOGS, MPC2, MPP2, MPST, MRAS, MRPL1, MRPL12, MRPL13, MRPL21, MRPL22, MRPL23, MRPL28, MRPL38, MRPL39, MRPL4, MRPL46, MRPS21, MRPS23, MRPS25, MRPS26, MRPS27, MRPS7, MRPS9, MSI2, MSN, MT-ATP6, MT-ATP8, MT-CO1, MT-CO2, MT-CO3, MT-ND1, MT-ND3, MT-ND4, MT-ND5, MT-ND6, MTAP, MTCH1, MTCH2, MTCL3, MTDH, MTHFD1, MTPN, MTRES1, MTX2, MVP, MX1, MXRA7, MYADM, MYDGF, MYEF2, MYH10, MYH14, MYH9, MYL6, MYLK, MYO18A, MYO18B, MYO1D, MYO5A, MYO6, MYOF, MYRIP, NAA15, NAAA, NACA, NACAD, NADK2, NAE1, NAGA, NAGK, NAMPT, NANS, NAP1L1, NAP1L4, NAP1L5, NAPA, NAPB, NAPG, NARS1, NAXD, NAXE, NBAS, NBEA, NCAM1, NCAM2, NCAN, NCCRP1, NCDN, NCEH1, NCKAP1, NCLN, NCOA7, NCS1, NCSTN, NDRG1, NDRG2, NDRG3, NDRG4, NDUFA10, NDUFA11, NDUFA12, NDUFA13, NDUFA2, NDUFA3, NDUFA5, NDUFA6, NDUFA7, NDUFA8, NDUFA9, NDUFAB1, NDUFAF3, NDUFAF4, NDUFAF7, NDUFB1, NDUFB10, NDUFB11, NDUFB3, NDUFB4, NDUFB5, NDUFB6, NDUFB7, NDUFB8, NDUFB9, NDUFS1, NDUFS2, NDUFS3, NDUFS4, NDUFS5, NDUFS6, NDUFS7, NDUFS8, NDUFV1, NDUFV2, NDUFV3, NEBL, NECAB2, NECAP1, NEFH, NEFL, NEFM, NEGR1, NEMF, NEU2, NFASC, NFS1, NHERF1, NIBAN2, NID2, NIF3L1, NINJ2, NIPSNAP1, NIPSNAP2, NIPSNAP3A, NIPSNAP3B, NIT1, NIT2, NLRX1, NME1, NMT1, NNT, NOMO1, NONO, NOP56, NOP58, NOVA1, NOVA2, NPC2, NPEPPS, NPM1, NPM2, NQO2, NRAS, NRBP1, NRCAM, NRGN, NRXN3, NSF, NSFL1C, NSUN2, NT5C2, NT5C3A, NTM, NTPCR, NUBPL, NUCB1, NUCLEOLIN, NUDCD3, NUDT16, NUDT21, NUDT3, NUDT5, NUFIP2, NUTF2, NXF1, OASL, OAT, OCIAD1, OCIAD2, OCRL, OGDH, OGDHL, OGT, OLA1, OMG, OPA1, OPALIN, OPCML, OPTN, OR6T1, OSTC, OSTM1, OTUB1, OXCT1, OXR1, P4HB, PA2G4, PABPC1, PABPC4, PACS1, PACSIN1, PADI2, PAFAH1B1, PAFAH1B2, PAFAH1B3, PAICS, PAK1, PAK2, PAK3, PALM, PALM2AKAP2, PAM, PARK7, PARP1, PAXX, PBXIP1, PC, PCBD1, PCBP1, PCBP2, PCBP3, PCCA, PCCB, PCDH1, PCMT1, PCP4, PCP4L1, PCSK1N, PCSK2, PCYOX1, PCYOX1L, PCYT2, PDAP1, PDCD10, PDCD5, PDCD6, PDCD6IP, PDE10A, PDE1B, PDE2A, PDHA1, PDHB, PDHX, PDIA3, PDIA4, PDIA6, PDK2, PDK3, PDLIM1, PDLIM2, PDXK, PDXP, PDYN, PDZD11, PEA15, PEBP1, PEF1, PEG10, PENK, PEPD, PFDN1, PFDN2, PFDN4, PFDN5, PFKL, PFKM, PFKP, PFN1, PFN2, PGAM1, PGAM2, PGD, PGK1, PGLS, PGM1, PGM2, PGM2L1, PGRMC1, PGRMC2, PHACTR1, PHB1, PHB2, PHGDH, PHKA1, PHPT1, PHYHIP, PHYHIPL, PI3, PI4K2A, PICALM, PIGK, PIGS, PIN1, PIP, PIP4K2A, PIP4K2B, PIP4P1, PIP4P2, PIP5K1C, PIR, PITHD1, PITPNA, PITPNB, PITRM1, PJA2, PKM, PKP1, PKP3, PLA2G4B, PLA2G4E, PLBD2, PLCB1, PLCD1, PLCD3, PLCE1, PLCL1, PLD3, PLEC, PLEKHB1, PLG, PLIN3, PLLP, PLP1, PLP2, PLPBP, PLPP3, PLS3, PLXNA4, PMEL, PMP2, PMPCB, PMVK, PNMA8A, PNP, PNPLA6, PNPO, PNPT1, POF1B, POLDIP2, PON2, POR, PPA1, PPIA, PPIB, PPIF, PPIL1, PPL, PPM1A, PPM1E, PPME1, PPP1CA, PPP1CB, PPP1CC, PPP1R13L, PPP1R14A, PPP1R1B, PPP1R7, PPP2R1A, PPP2R2A, PPP2R5B, PPP2R5D, PPP3CA, PPP3CB, PPP3R1, PPP5C, PPT1, PPTC7, PRAF2, PRCP, PRDX1, PRDX2, PRDX3, PRDX4, PRDX5, PRDX6, PREB, PREP, PREPL, PRKACB, PRKACG, PRKAR1A, PRKAR2A, PRKAR2B, PRKCA, PRKCB, PRKCD, PRKCG, PRKCSH, PRKDC, PRKRA, PRMT5, PRNP, PRODH, PRPF19, PRPF8, PRPSAP1, PRPSAP2, PRR4, PRRT2, PRXL2A, PSAP, PSAPL1, PSAT1, PSIP1, PSMA1, PSMA2, PSMA3, PSMA4, PSMA5, PSMA6, PSMB1, PSMB2, PSMB3, PSMB4, PSMB5, PSMB6, PSMC1, PSMC2, PSMC3, PSMC4, PSMC5, PSMC6, PSMD1, PSMD10, PSMD11, PSMD12, PSMD13, PSMD14, PSMD2, PSMD3, PSMD4, PSMD5, PSMD6, PSMD7, PSMD8, PSMD9, PSME1, PSME2, PSME3, PSPC1, PTBP1, PTBP2, PTCD3, PTDSS1, PTGDS, PTGES2, PTGES3, PTGR1, PTGR3, PTPN11, PTPN23, PTPN5, PTPRN, PTPRZ1, PTRHD1, PUF60, PURA, PURG, PVALB, PYCR2, PYGB, PYGL, PYGM, QDPR, QKI, QNG1, QSOX1, R3HDM1, RAB10, RAB11FIP5, RAB12, RAB14, RAB17, RAB18, RAB1A, RAB21, RAB25, RAB2A, RAB2B, RAB31, RAB35, RAB39A, RAB39B, RAB3A, RAB3B, RAB3C, RAB3D, RAB3GAP1, RAB3GAP2, RAB4B, RAB5A, RAB5B, RAB5C, RAB6A, RAB6B, RAB6C, RAB7A, RAB8A, RAB8B, RABEP1, RAC3, RACK1, RAD23B, RAI14, RALY, RAN, RANBP1, RANGAP1, RAP1A, RAP1B, RAP1GAP, RAP1GDS1, RAP2B, RAPGEF2, RARS1, RBM3, RBM39, RBM8A, RBP1, RCAN2, RCN1, RCN2, RCOR1, RDH11, RDX, REEP1, REEP2, REEP5, RELCH, RER1, RETREG2, RFX1, RFX2, RGN, RGS14, RGS7, RHEB, RHOB, RHOG, RHOT1, RIDA, RIMS1, RMDN1, RMDN3, RNASE1, RNASE7, RNASET2, RNF13, RNF170, RNF40, RNH1, RNMT, RO60, ROCK2, ROGDI, ROMO1, RPA1, RPH3A, RPL10, RPL10A, RPL11, RPL12, RPL13, RPL14, RPL15, RPL18, RPL18A, RPL19, RPL21, RPL22, RPL23, RPL23A, RPL24, RPL27, RPL27A, RPL28, RPL29, RPL3, RPL30, RPL31, RPL32, RPL34, RPL35, RPL35A, RPL36, RPL38, RPL4, RPL5, RPL6, RPL7, RPL7A, RPL8, RPL9, RPLP1, RPLP2, RPN1, RPN2, RPS10, RPS11, RPS12, RPS13, RPS14, RPS15, RPS15A, RPS16, RPS17, RPS18, RPS19, RPS2, RPS20, RPS21, RPS23, RPS24, RPS25, RPS28, RPS3, RPS3A, RPS4X, RPS4Y1, RPS5, RPS6, RPS6KA2, RPS7, RPS8, RPS9, RPSA, RRBP1, RSU1, RTCA, RTCB, RTN1, RTN3, RTN4, RTRAF, RTTN, RUFY3, RUNDC3A, RUSF1, RUVBL1, RUVBL2, S100A1, S100A10, S100A11, S100A13, S100A14, S100A16, S100A2, S100A4, S100A6, S100A7, S100A7A, S100A8, S100A9, S100B, S100P, S1PR1, SACK1B, SACK1F, SACK1H, SACM1L, SAE1, SAMM50, SARS2, SBDS, SBF1, SBSN, SCAF11, SCAMP1, SCAMP3, SCAMP5, SCARB2, SCCPDH, SCD5, SCEL, SCFD1, SCG2, SCN1B, SCN2A, SCN2B, SCN4B, SCO1, SCOC, SCP2, SCPEP1, SCRN1, SDCBP, SDHA, SDHB, SDR16C5, SDR39U1, SDR9C7, SEC13, SEC14L2, SEC22B, SEC23A, SEC23B, SEC24C, SEC31A, SEC61B, SEC63, SEL1L, SELENBP1, SEPTIN11, SEPTIN2, SEPTIN3, SEPTIN4, SEPTIN5, SEPTIN6, SEPTIN7, SEPTIN8, SERBP1, SERINC1, SERPINA1, SERPINA12, SERPINA3, SERPINB1, SERPINB12, SERPINB13, SERPINB3, SERPINB4, SERPINB5, SERPINB6, SERPINB7, SERPINB8, SERPINC1, SERPINE2, SEZ6L2, SF3A3, SF3B3, SFN, SFPQ, SFXN1, SFXN3, SFXN5, SGIP1, SGSH, SGSM1, SGTA, SGTB, SH3BGRL, SH3BGRL2, SH3BGRL3, SH3GL2, SH3GLB2, SHMT2, SHTN1, SIAE, SIRT2, SIRT3, SKIC3, SKP1, SLC12A2, SLC12A5, SLC13A5, SLC14A1, SLC17A5, SLC18A2, SLC1A2, SLC1A3, SLC1A4, SLC20A2, SLC24A2, SLC25A1, SLC25A11, SLC25A12, SLC25A13, SLC25A22, SLC25A23, SLC25A25, SLC25A3, SLC25A4, SLC25A46, SLC25A5, SLC25A6, SLC27A4, SLC2A1, SLC2A13, SLC2A6, SLC30A1, SLC30A9, SLC32A1, SLC35F6, SLC3A2, SLC44A1, SLC44A2, SLC4A1, SLC4A4, SLC6A1, SLC6A11, SLC6A15, SLC6A17, SLC6A3, SLC6A9, SLC8A1, SLC8A2, SLC9A1, SLIRP, SMIM20, SMPD2, SMPD3, SNAP23, SNAP25, SNAP91, SNCA, SNCB, SNCG, SND1, SNRPA, SNRPD1, SNRPD2, SNRPD3, SNRPE, SNTA1, SNU13, SNX1, SNX10, SNX2, SNX27, SNX3, SNX5, SNX6, SOD1, SOD2, SORBS1, SORD, SORL1, SORT1, SPAG9, SPARC, SPART, SPATS2L, SPCS2, SPCS3, SPG7, SPIN4, SPINK5, SPR, SPRR1A, SPRR1B, SPRR2A, SPRR2B, SPRR2D, SPRR2G, SPTAN1, SPTB, SPTBN1, SPTBN2, SPTBN4, SPTLC1, SQOR, SQSTM1, SRGAP3, SRI, SRM, SRP14, SRP54, SRP68, SRP72, SRPK2, SRPRA, SRPRB, SRSF1, SRSF3, SRSF7, SSB, SSBP1, SSR1, SSR3, SSR4, SSRP1, STAM, STARD3NL, STAT1, STAT3, STATH, STAU1, STAU2, STIP1, STK32C, STK39, STMN1, STMN2, STMN3, STOM, STOML2, STRAP, STRN, STT3A, STT3B, STUB1, STX12, STX1A, STX1B, STX7, STX8, STXBP1, STXBP2, STXBP5, SUB1, SUCLA2, SUCLG1, SUCLG2, SUGP2, SUGT1, SULT2B1, SULT4A1, SURF4, SV2A, SVIP, SYN1, SYN2, SYN3, SYNCRIP, SYNGR1, SYNGR2, SYNGR3, SYNJ1, SYNPR, SYP, SYPL1, SYT1, SYT12, SYT2, SYT5, SYT7, TAC3, TACO1, TAGLN, TAGLN2, TAGLN3, TALDO1, TARS1, TARS3, TAX1BP3, TBC1D10B, TBC1D24, TBCA, TBCB, TBCD, TCAF1, TCP1, TECR, TERF2IP, TESC, TF, TFAM, TFG, TGM1, TGM3, TGM5, TGOLN2, TH, THY1, TIMCC, TIMM10, TIMM13, TIMM44, TIMM50, TIMM8A, TIMM9, TIMP3, TINAGL1, TIPRL, TJP1, TJP2, TK2, TKT, TLN1, TLN2, TM7SF2, TM9SF2, TM9SF3, TM9SF4, TMCO1, TMED10, TMED2, TMED4, TMED8, TMED9, TMEM109, TMEM11, TMEM147, TMEM14C, TMEM163, TMEM205, TMEM230, TMEM33, TMEM35A, TMEM43, TMEM65, TMEM9, TMLHE, TMOD2, TMSB4X, TMT1A, TMX1, TMX3, TMX4, TNC, TNPO1, TNPO2, TNR, TOGARAM1, TOLLIP, TOM1, TOM1L2, TOMM22, TOMM40, TOMM6, TOMM70, TP53BP1, TPBG, TPD52, TPD52L1, TPD52L2, TPGS1, TPI1, TPM1, TPM3, TPM4, TPP1, TPP2, TPPP, TPPP3, TPRG1L, TPT1, TRA2A, TRA2B, TRAP1, TRAPPC3, TREX2, TRIM2, TRIM23, TRIM28, TRIM29, TRIM3, TRMT10C, TSC22D1, TSFM, TSLIG3A, TSLIG3B, TSN, TSPAN13, TSPAN3, TSPAN7, TST, TTC1, TTC12, TTC21B, TTLL8, TTN, TTR, TTYH1, TUBA1A, TUBA1B, TUBA1C, TUBA4A, TUBA8, TUBAL3, TUBB, TUBB2B, TUBB3, TUBB4A, TUBB4B, TUBB6, TUBGCP3, TUFM, TUFT1, TWF1, TWF2, TXN, TXN2, TXNDC17, TXNDC5, TXNL1, TXNRD1, TYMP, TYW1B, U2AF2, UBA1, UBA5, UBAP2L, UBE2K, UBE2L3, UBE2M, UBE2O, UBE4A, UBQLN1, UBQLN2, UBXN4, UBXN6, UCHL1, UCHL3, UCHL5, UFD1, UFM1, UGGT1, UGP2, UNC45A, UPF1, UQCC1, UQCC2, UQCR10, UQCRB, UQCRC1, UQCRC2, UQCRH, UQCRQ, USO1, USP10, USP14, USP5, USP7, USP9X, UTS2, VAC14, VAMP1, VAMP4, VAMP7, VAPA, VAPB, VARS1, VAT1, VAT1L, VCAN, VCL, VCP, VDAC1, VDAC2, VDAC3, VGF, VIM, VMA21, VPS13D, VPS16, VPS26A, VPS26B, VPS26C, VPS28, VPS29, VPS35, VPS45, VPS51, VPS53, VRK2, VSNL1, VTA1, VTI1B, VTN, VWA5A, WARS1, WASF1, WASF2, WASF3, WASHC4, WASHC5, WBP2, WDR1, WDR13, WDR37, WDR44, WDR47, WDR7, WFDC5, WFS1, XPNPEP1, XPO1, XPO7, XRCC5, XRCC6, YARS1, YIF1B, YKT6, YOD1, YTHDF2, YWHAB, YWHAE, YWHAG, YWHAH, YWHAQ, YWHAZ, ZBTB38, ZC3H15, ZFPL1, ZNF185, ZNF326
Column: ADBI-9-e00358-s006.xlsx-iBAQ_results-Unnamed_6

Paper: PMC12712771 (part 2 of 4)
